Paper: PMC4310934
Source: Rummagene, which extracts columns of genes from supplementary tables. Genes are given as human symbols even where the study used another organism, and not in the table's order.

Column: mmc2.xlsx-DEG-Table_S2_2_Differentially_expressed_genes_Log2_Fold_change_2_p_0_05_between_4i_hESC_and_Conventional_hESC
Caption: mesoderm and gastrulation genes, including T, RUNX1, and PDGFRA (Figures S7B and S7C and **Table S2**)  Table S2. Transcript Expression Levels in Replicates of WIS2 hESC Cultured in 4i and Conventional Conditions, Related to Figure 7
Genes (191): ACTA1, ACTC1, ACTG2, ADAM19, ADTRP, AHNAK, AIRE, ALPK2, ANGPT1, ANKRD1, ANXA1, ANXA3, AP1M2, APOA1, AQP1, ATP12A, BDKRB2, BHLHE40, BMI1, BMP1, CALD1, CALHM5, CAPN13, CAPN2, CCDC92, CDH2, CES1, CHIC2, CHODL, CNR1, COL12A1, COL3A1, COMMD3-BMI1, CREB5, CRPPA, CSNK1A1L, CSRP1, CXCL14, DDR2, DENND1B, DKK1, DNAJC15, DNMT3L, EBF2, EDN1, EIF5AL1, EMILIN2, ENC1, EPSTI1, EXT1, FAM20A, FILIP1L, FLRT3, FMR1, FOXA2, FST, GASK1B, GATA4, GCNT4, GGT5, GLIPR2, GPRC5A, GPX2, GREB1L, GREM2, GRIA3, GSTA2, HDAC9, HEG1, HGSNAT, HHIP, HNF4A, HOXA1, HOXC4, HOXC6, HOXC8, HOXD8, HPGD, HSPB8, IFI16, IGF1, IGFBP5, IL32, IL6, IL6ST, KCNJ16, KCNMB1, KIF26B, KRT17, LAMA4, LCP1, LEFTY2, LIFR, LIN7A, LIPH, LPP, LRP2, LUM, MACROH2A1, MBD5, MBNL2, MBNL3, MDFIC, ME1, MEIS1, MEIS2, MSRB3, MYL3, MYL7, MYOF, NBPF9, NCAM1, NEXN, NFIB, NFIX, NLRP7, NPNT, NPPB, NR2F2, NRIP1, NRP1, NTNG1, OSMR, OVCH2, OXTR, PAG1, PALLD, PAPPA, PARD3B, PCDH9, PCGF5, PCSK1, PDGFRA, PERP, PHC2, PIEZO2, PITX1, PITX2, PRKD1, PRTG, QNG1, RARB, RBM20, RIN2, RSPO3, RUNX1, S100A6, SEMA3C, SEMA6D, SERPINB9, SETD7, SGCG, SLC1A1, SLC1A2, SLC1A4, SLC22A3, SLC34A2, SLC35D1, SLC7A7, SOSTDC1, SOX17, SPTLC3, TAGLN, TAGLN2, TBC1D9, TBXT, TENM4, TGFB2, TIMP3, TMEM144, TMEM150C, TMEM255A, TNC, TNFRSF19, TRMT9B, TWIST1, TXNRD2, UBE2J1, USP18, VIM, WLS, ZBTB10, ZFHX4, ZNF135, ZNF503, ZNF605, ZNF677, ZNF703, ZNF829, ZNF875, ZSWIM5

Column: mmc2.xlsx-DEG-Unnamed_1
Genes (469): AADACL3, AASS, ABAT, ABCA2, ABCA7, ABHD12B, ABTB1, ACAP1, ACE, ACSS1, ACTN3, ADA, ADAM11, ADAMTS4, ADAMTS7, ADCY9, ADCYAP1R1, ADGRB2, ADRA2B, ADSS1, AGMAT, ALDH4A1, ALDOC, ALOX15, ALPG, ANGPTL6, ANKRD13B, ANKRD24, AP3B2, APLP1, ARHGAP27, ARHGEF19, ARRB2, ART5, ASMTL, ASPNAT, ATCAY, ATP1A3, ATP1B2, ATP2A1, ATP2A3, ATP6V0E2, B3GAT1, B4GALNT4, BAIAP3, BBS9, BCAN, BCKDK, BCL6B, BOLA1, BRSK2, BTBD2, C11orf71, C1QL1, C1orf94, C3, CA11, CACNA1A, CACNA1B, CACNA1H, CACNG7, CADPS2, CAMKV, CARMIL2, CASTOR1, CBLC, CBX2, CBX7, CCBE1, CCDC74A, CCDC74B, CCM2L, CCND3, CD248, CD74, CD82, CDH23, CDK18, CDKN1A, CDT1, CEP85L, CFAP263, CFAP57, CFAP92, CFAP95, CHRDL1, CHST8, CILP2, CLIP2, CLIP3, CMKLR1, CNTN1, COA3, COL14A1, COL8A2, COL9A1, COQ8A, CORO1A, CORO7, CPAMD8, CPNE7, CPT1C, CRABP1, CRAT, CRIP1, CRIP2, CRLF1, CSPG4, CTXN1, CXCL16, CYBA, CYP4F22, CYRIA, DAB1, DCXR, DDB2, DDX25, DERL3, DGKQ, DHRS2, DIRAS1, DLG4, DLGAP3, DLL3, DNMT3B, DOCK2, DPF1, DPM3, DPP7, DPPA2, DPYSL4, DPYSL5, DTX1, DUSP9, ECEL1, EEF1A2, EFNA2, EFNB3, EGFL6, EGFL7, EGR1, EHBP1L1, ELAVL2, EMID1, EMILIN1, ENG, ENHO, ENTPD2, EPAS1, EPHB6, EPOR, EPS8L1, ESPN, ETHE1, ETV5, EVI5L, FAM111A, FAM117A, FAT3, FBXL16, FBXO2, FBXO41, FCHO1, FDXR, FGF11, FLT4, FMNL1, FNDC10, FREM2, GAA, GAL3ST3, GALK1, GALNT3, GAMT, GIPC3, GLI4, GLS2, GNG4, GNG7, GPR153, GPR3, GRB7, GRIA1, GRIK5, GRIN2D, GRIP2, GRM2, GRM4, GRN, H1-10, H1-2, H2AC25, H2AJ, H2BC21, HAGHL, HAP1, HAPLN3, HAPLN4, HCFC1R1, HCK, HCN2, HEBP1, HERC5, HES6, HHLA1, HID1, HLA-DOA, HOMER3, HPDL, HPN, HRH3, HSD11B2, HSPA12B, HTRA1, ID3, IDO1, IGF2, IGFBP4, IGLON5, IGSF8, IL27RA, INPP5D, IQSEC2, ISYNA1, ITGA2B, ITGB4, ITPR1, JAG2, JAK3, JAKMIP2, JARID2, JPH4, KCNH6, KCNK6, KCNN1, KCNQ2, KCTD13, KIAA0513, KIF17, KIF21B, KLF15, KLK10, LARGE1, LCK, LDHD, LHPP, LRFN1, LTBP4, M1AP, MACC1, MACROD1, MAGI2, MAPK3, MAPK8IP2, MAPT, MEGF10, MEIS3, MELTF, METRN, MFSD2A, MGAT3, MICALL2, MLF1, MMP11, MMP17, MMP25, MPP2, MRM1, MRM3, MTURN, MYLIP, MYO15B, MYOZ1, NAGLU, NCAN, NCCRP1, NDRG4, NFATC4, NGFR, NHERF2, NLGN2, NME3, NMNAT2, NOS1, NOTCH1, NOVA2, NPAS1, NPDC1, NPR1, NPTX1, NPTX2, NRARP, NSG1, NT5M, NUDT7, NXPH3, OC90, OGDHL, OLFM1, OLFM2, ORAI3, OVOL1, OXLD1, PACSIN1, PADI2, PALM, PAMR1, PAQR5, PAQR8, PCYOX1L, PDE4A, PDE4C, PDGFA, PDZD4, PER1, PIANP, PIDD1, PIEZO1, PIK3R5, PIM2, PIPOX, PITPNM3, PLCD3, PLEKHG4, PLEKHG5, PLEKHH2, PLEKHH3, PLPPR3, PMEL, PNPLA2, PPFIA3, PPM1E, PPM1J, PPP1R1B, PPP2R2B, PRKCB, PRKCG, PROCA1, PROCR, PRRT2, PSMB10, PSMB8, PTGIS, PTGS1, PTP4A3, PTPRS, PTPRZ1, PYGM, QPCTL, RAB26, RAB37, RAB3A, RAB40B, RAC3, RAMP2, RAP1GAP, RARG, RASAL1, RASGRP2, RASGRP4, RCN3, RDM1, REEP6, RELL2, RGS14, RHBDF2, RHBDL3, RILP, RIMS4, RNF157, RTL5, S1PR5, SALL2, SAMHD1, SBK1, SCAMP5, SCN4B, SCNN1G, SCRN2, SDK2, SEC14L5, SEMA3F, SEMA4A, SEMA5B, SEMA6B, SEMA6C, SEPTIN5, SEZ6L2, SFRP2, SGSM1, SH2D5, SHANK3, SHFL, SIGMAR1, SLC13A5, SLC16A3, SLC27A1, SLC2A4, SLC5A5, SLC9A5, SLCO4A1, SMTNL2, SNAI3, SNCAIP, SNTA1, SOX8, SPEG, SPIB, SPIRE2, SPN, SRCIN1, SRRM3, SSC4D, ST6GALNAC4, ST6GALNAC6, STAC2, STX1B, STXBP6, SYNGR1, SYNGR3, SYT13, SYT7, TAP2, TCEAL2, TERF1, TERT, THY1, TJP3, TLCD3B, TLDC2, TLE2, TLE5, TMC6, TMEM132B, TMEM200A, TMEM38A, TMEM47, TMEM54, TMEM59L, TMEM63C, TMEM8B, TMT1A, TNFRSF1B, TNFSF9, TNNT1, TRAPPC5, TRAPPC6A, TRPM4, TSNARE1, TTLL6, TTYH1, TTYH2, TUBB4A, TUBG2, UBE2L6, UGT3A2, UNC13A, UNC5A, USP44, VASN, VENTX, VWCE, WNK2, XKR7, YBX2, ZC3H6, ZDHHC22, ZNF37A, ZNF580

Column: mmc1.xlsx-Upregulated_genes_in_Figure_2D-Table_S1_2_Gene_list_in_each_category_of_the_Venn_diagram_in_Figure_2E
Caption: investigate their relationships (Figure 2D). Out of 972 highly upregulated genes compared to soma (**Table S1**)  Table S1. Transcript Expression Levels in Replicates of Indicated Samples by RNA-Seq, Related to Figure 2
Genes (181): ACTN3, ADAM19, ADAMTSL4, ADGRV1, AFF2, AGL, AJAP1, ANKRD18B, ANKRD35, ANKRD55, AR, ARTN, ATP6V0A4, ATP6V0E2, ATP8A1, BAIAP2L2, BARX1, BBC3, BEND3, BHLHE40, BOK, BTLA, C19orf33, CA14, CACNG7, CADPS, CAPG, CASP10, CASTOR2, CCDC17, CCL26, CCPG1, CES1, CNFN, COMTD1, CR1L, CST4, CXCL1, CXCR4, DCC, DCLK1, DMD, EDA, EPB41L2, F12, FAAH, FABP7, FBP2, FBXO2, FGF12, FGF19, FGFBP1, FIGNL2, FNDC4, FOXH1, FSD1, FUOM, FXYD3, GAD1, GAL, GAP43, GBX2, GCNT4, GGTLC2, GLIPR2, GREB1L, GRPR, GSN, GUCY2C, HCN2, HHLA1, HLA-B, HLA-DQB1, HLA-DQB2, HMGA1, ICAM1, IER2, IFITM1, INSYN1, IRS4, IRX6, KANK3, KCNK13, KCNMB1, KCNQ3, KIF1C, KIFC2, KLKB1, KRT19, LAMA4, LDHD, LDLRAP1, LRAT, MAGEB17, MAP3K6, MUC4, MYL1, MYL9, MYZAP, NECAB1, NKAIN1, NME8, NMU, NTF3, OLFM4, OLFML3, OR5P2, OVCH2, PAH, PALM3, PAMR1, PCDHA11, PCSK9, PDE6G, PDLIM1, PHEX, PIERCE2, PIF1, PLA2G2A, PLS1, PLS3, POTEE, POTEI, POTEJ, PPP1R3B, PREX2, PRR16, PRSS12, PRTG, PRXL2C, PYCARD, PYDC1, RAB29, RAMP1, RARRES2, RASL10B, RBPMS2, RELL2, RGL3, RIMS2, RPS6KL1, RTN2, RTN4RL2, SCG3, SCN4A, SEMA4A, SIGIRR, SLC16A2, SLC22A31, SLC45A3, SLC49A3, SLC5A7, SLC7A8, SMLR1, SOCS4, SOD3, SPATA18, SPDYC, SSUH2, STK32B, SYN3, SYNPR, SYT6, TBX10, TBX22, TENM3, TESMIN, TREML2, TRIM17, TRIM2, TRPA1, TUBB2B, TUBB3, TUSC2, WDHD1, WNT5B, YBX2, ZHX2, ZSCAN10, ZSWIM4, ZYG11A

Column: mmc1.xlsx-Upregulated_genes_in_Figure_2D-Unnamed_1
Genes (149): ABCC2, ABLIM3, ACP5, ADAM23, AFAP1L1, AK5, AKAP1, ALKAL2, ALX4, ART5, ATG9B, ATP6V1B1, AUNIP, AXDND1, BFSP1, BIN2, BRDT, C6orf52, CABYR, CAMP, CCDC144A, CCDC172, CCNI2, CENPA, CFAP47, CKMT1B, CNTN2, CPZ, CYB5R5, DCAF4, DCAF4L2, DDIT4L, DDX4, DEFB124, DLL3, DNAI1, DNMBP, DOCK3, DPPA3, DPPA4, DPYS, DQX1, ELAVL2, ESAM, ETHE1, ETV5, FBXO15, FES, FOXA3, FOXD2, GARIN1B, GPHA2, GPR4, GPRC5C, GTSF1, H2AC1, HENMT1, HHEX, HNF4G, HORMAD1, HSD17B6, HYAL4, IL12B, IL22RA1, IRX4, ITGA2B, ITGB3, KCNA2, KHDC3L, KIF17, KRTCAP3, KSR2, LCP1, LEFTY1, LHFPL4, LMO2, LUZP4, MAEL, MAGEA4, MAGEB2, MAP3K8, MEIOB, MKRN1, MMP25, MND1, MRPS17, MUCL3, NAA11, NKAIN4, NKD2, NLRP4, NLRP9, NOCT, NOS3, NPTX2, OOEP, OR2B2, OR3A2, PARD6A, PHLDA2, PIWIL1, PKD1L2, PMAIP1, PNLDC1, PXDNL, PYGL, PYY, RAB39A, RAB3C, RASD1, RASGRP2, RASL10A, RASSF3, RIBC1, RPSA, RRP12, RUBCN, RYR1, SAMHD1, SELENOV, SH3BGR, SIAE, SLC17A7, SLC39A3, SPA17, SPATA22, SPECC1, STXBP6, SUGCT, SYCE1, SYCP3, SYTL4, TAF13, TBPL2, TDRD10, TEX13B, TLDC2, TMC1, TPTE2, VSX2, WNK4, XCL1, ZAN, ZNF208, ZNF560, ZNF727, ZNF728, ZNF729, ZNF98

Column: mmc1.xlsx-Upregulated_genes_in_Figure_2D-Unnamed_2
Genes (215): AADACL3, ABCG2, ACER2, ACTN1, ADAMTS5, ADAMTS9, ADAP1, ADCY10, ADISSP, ADM, AMOTL2, ANKDD1B, ANKRD1, ANLN, ANXA1, ASIC1, BCL11B, BCL2L1, C10orf95, C12orf56, C2orf72, CAMK2N2, CAP2, CCNB3, CDKL2, CDO1, CELF2, CGN, CHST11, CHST15, CLDN23, CLDN4, CNTF, COCH, CPNE8, CYB5R2, CYCS, DCPH1, DENND1C, DHRS3, DLX3, DMRT3, DMRTA2, DOCK9, EDN1, EFHD1, EFR3A, EIF4E3, ELFN1, EN2, ENTREP1, ERP27, ERRFI1, FAM20C, FAM9C, FBLN5, FGF4, FKBP4, FNDC1, FOXD1, FZD6, GABRA5, GABRB3, GABRE, GABRP, GALNT6, GALNT8, GAPDH, GCH1, GLIS3, GMPR, GPR19, GPR27, GRM4, H4C16, HCAR1, HCAR2, HCAR3, HIC2, HID1, HOXC13, ICA1, IGF1, IGFBPL1, IQSEC2, IRX2, ITGB5, KLHL18, KRT18, KYNU, LARGE2, LIN28B, LIPH, LNX1, LPCAT1, LRIT3, LRRN1, LY6K, M1AP, MAL2, MAP7, MAPK1, MCF2, MCIDAS, MECOM, MFAP5, MGLL, MICOS10-NBL1, MMP24, MT1E, MT1M, MT2A, MTHFD2, MUC19, MYOCD, N4BP3, NACC2, NDUFAF7, NECTIN4, NFKB2, NIBAN1, NQO1, NSMAF, NUDT8, OSGIN2, OTX2, OVCH1, PABPC1L2A, PAPOLB, PCDH1, PDGFA, PDGFB, PDLIM2, PFKP, PITX1, PKP2, PLEKHG6, POTEM, PPIL2, PPM1F, PRIMA1, PRKCH, PSEN2, PSKH2, PSTPIP2, PTPRU, RAD51AP1, RASSF2, RCAN3, RGS9, RPH3A, RPL10L, SACK1H, SAPCD2, SDC2, SDF2L1, SEMA6A, SERPINB3, SERTAD4, SERTM1, SGK1, SH2D4A, SHANK2, SLC15A1, SLC19A3, SLC25A43, SLC25A44, SLC29A2, SLC2A14, SLC2A3, SLC39A8, SLC7A4, SLIRP, SOCS3, SORL1, SOX2, SPSB2, SRGAP1, STARD10, STEAP1B, SV2C, SYNM, TACSTD2, TAGLN2, TERT, TKTL1, TLL1, TMEM171, TMEM191B, TMEM191C, TMEM255A, TMTC1, TNFRSF10C, TNFRSF12A, TP63, TRIB3, TRIP13, TRMT6, UNC93B1, USP28, VDAC2, VGF, VGLL1, VSIG10, VWA5B2, WARS1, WNT9A, WWC1, XAGE2, XAGE3, XG, YDJC, ZHX1-C8orf76, ZIC1, ZIC3

Column: mmc1.xlsx-Upregulated_genes_in_Figure_2D-Unnamed_3
Genes (160): ABCC12, ACE, ACOXL, ACTG2, ADAMTS8, ADAMTSL3, ADD2, ADRA2C, AEN, ALDH1A3, ALPL, ANXA3, AP1M2, ARHGAP40, ARID3B, ARSJ, ASRGL1, AWAT2, BEND4, BSPRY, C1orf115, CA2, CACNA2D2, CAMKV, CAPN13, CD38, CD9, CHODL, CLDN6, COBL, COL23A1, CRIP1, CST1, CYP2S1, DEPDC7, DND1, DNMT3L, EEIG2, EFEMP1, ENO2, ESRP1, ETV4, F2RL1, FA2H, FAM124B, FAM162B, FGD5, FGFR3, FHIP1A, FMN2, FOXI3, FRMD6, GABRA3, GABRQ, GLDC, GPNMB, GPR160, GPX2, GUCA1A, HS3ST4, HTATIP2, HTR1B, IGSF1, IL4R, INA, IRX1, KCNG3, KIF5A, KIT, KLK13, KLRG2, KRT7, L1TD1, LAD1, LIN28A, MGAT5B, MICB, MSC, MYBL2, NALF2, NANOG, NGEF, NLRP2, NLRP7, NTRK3, NUDT1, OAZ3, OSBPL3, OVOL2, PDE2A, PDPN, PHLDA3, PIM2, PIR, PKIB, PLBD1, POPDC3, POU5F1, POU5F1B, POU6F2, PPARGC1B, PPIC, PPM1H, PPP1R16B, PRDM1, PRDM14, PRODH, PROM1, PRPH, PRRX2, PSORS1C2, PTCHD1, QPCT, RASGEF1A, RBM24, RBP7, RIPK4, RPUSD3, RTN4RL1, S100Z, SACK1F, SALL4, SCGB3A2, SCUBE2, SH2D3A, SLC25A16, SLC37A1, SLC43A1, SLC4A11, SMAGP, SNX10, SOX15, SOX17, SPINK5, SPTB, STARD8, STOM, STON2, SUSD2, SYT17, TAC3, TCERG1L, TCL1B, TDRKH, TEAD4, TENT5B, TFAP2C, TFCP2L1, TMEM125, TMEM154, TPD52, TRIM71, TRIML2, TSPAN15, UMODL1, UPP1, VAMP8, VRTN, WDR72, XDH

Column: mmc1.xlsx-Upregulated_genes_in_Figure_2D-Unnamed_4
Genes (72): ACTC1, ADCY1, ADTRP, AK4, AKAP12, AP3B2, APOC1, APOE, ATP2A3, BATF3, BCL6B, CDCA7, CDX1, CERT1, CFAP95, CIMAP3, CKMT1A, CLEC4D, CPEB1, CRYGD, CRYL1, DDX53, DHRS13, ELF3, ELOVL6, FAM124A, FZD10, GBA3, GCNT1, GDPD2, GNA14, GPX1, H1-6, KIF25, KLF4, KLHL17, LOXHD1, LRP4, LRRC38, MAP4K1, MBP, MYB, NALCN, NANOS3, NFE2L3, NMRK2, NR6A1, OGDHL, ORAI1, PCP4L1, PCSK1N, PNP, PPM1N, PSORS1C1, RPGRIP1, RRP9, SFRP2, SHD, SLC66A3, SLCO4C1, SOCS2, SOWAHD, SPINK2, SYNGR3, TBXT, THY1, TTLL6, UGT3A2, UTF1, WNT3, ZNF296, ZNF705D

Column: mmc1.xlsx-Upregulated_genes_in_Figure_2D-Unnamed_5
Genes (44): ALPG, B3GNT4, C5orf58, CACNA1B, CNTNAP5, COL17A1, CSMD1, DDX43, DNAH8, DPEP3, DPPA2, EDA2R, FILIP1, GABRG2, IGFBP6, IL20RB, KCNS3, LIM2, LRRC69, MAP7D2, PI15, PKD1L1, PLEKHG4, PPARG, PRAME, PTPRT, RACGAP1, RAP1GAP2, RBM46, RBMXL2, RNF17, RP1, RRS1, RSPH10B2, SLC6A11, SOAT2, TCL1A, TDRD12, TDRD5, TDRD9, TPTE, TUBB8, XAGE1B, YRDC

Column: mmc1.xlsx-Upregulated_genes_in_Figure_2D-Unnamed_6
Genes (139): ABHD12B, ACADL, ANGPTL4, ANKRD33B, ANO2, ANXA2, ATP10A, ATP12A, B3GNT2, BCL2L14, BRI3BP, C12orf75, C2CD4C, CA8, CABLES1, CALHM5, CARD11, CAVIN1, CBS, CDC42BPG, CDC50B, CDH1, CLDN3, CLDN7, CLDN9, CNIH2, CNMD, CNN2, CPXM2, CRB3, CRHBP, CRYBG2, CXADR, CYB561, EBF2, EMB, ENPP1, EPCAM, EPHA1, EPHX3, EPHX4, EPPK1, ESYT3, F11R, FAM20A, FAR2, FGF13, FGF16, FOLR1, GP1BA, GPRC5A, GPX3, GREM2, GRHL1, GRHL2, GRHL3, GRTP1, GSTP1, HAND1, HPGD, HTR7, HYCC1, ICOSLG, ID1, IL34, IL6, INSYN2B, IRF4, ITGB4, JADE2, JPH3, KCNK12, KDF1, KIF9, LAMC2, LBH, LYN, MAN1C1, MEIOC, MFAP3L, MSX2, MT1F, MT1G, MT1H, MYL11, MYOF, NAT1, NETO2, NMNAT2, NRROS, NTS, OCLN, OVOL1, PCBP3, PERP, PKP3, PLAAT3, PLCH1, PLPP1, POTEA, POTEF, PRLR, PRSS16, PRSS8, RAB15, RAB25, RAB3B, RASSF9, RGS20, S100A11, SALL3, SCNN1A, SERPINB4, SHISA3, SHISAL2B, SLC16A10, SLC6A6, SLCO2A1, SOSTDC1, SOX13, SP8, SPINT1, SPRY4, ST14, ST8SIA6, TAGLN, TCEA1, TFAP2A, TMEM132D, TMPRSS11E, TNF, TNR, TPM1, TSGA10IP, TSPAN18, TSPAN33, TTC9, TUBB6, VWA1
